Gene lists read by software from the paper's tables and supplementary files (Rummagene). Names were converted to human gene symbols, whatever the organism studied; row order is not kept.

Genes (40): ABT1, AGPAT1, AHNAK2, AIF1, AIRE, CCHCR1, COL11A2, EEF1AKMT3, GPANK1, GSDMB, HFE, HLA-A, HLA-C, HLA-DPA1, HLA-DPB1, HSPA1L, IFNGR2, KATNA1, LATS1, MAPK13, MCCD1, MICA, MPIG6B, MTF1, MUC22, MUCL3, NOTCH4, PADI2, PPP1R18, PRRC2A, PSORS1C1, RXRB, SKIC2, TAP2, TNXB, TRIM10, TRIM27, TRIM39, TRIM40, TSBP1
Column: Data_Sheet_4.XLSX-gene-Supplemetary_table_S5_Raw_data_of_genes_for_the_eQTL_analysis
Caption: we investigated whether they were associated with the expression of local genes (Supplementary Tables **S4**)  Click here for additional data file

Genes (20): ABT1, CCHCR1, EEF1AKMT3, GSDMB, HLA-A, HLA-C, HLA-DPA1, HLA-DPB1, HSPA1L, KATNA1, LATS1, LRP11, MAPK13, OR2W1, PADI2, PSORS1C1, TAP2, TRIM10, TRIM27, TSBP1
Column: fgene-09-00299.nxml--Gene
Caption: 24 genes, we compared mRNA expression signals in PBMCs of 26 RA cases and **1**  The identified 23 SNP-Gene-RA triosPADI2ABT1TRIM10TAP2HLA-DPA1MAPK13KATNA1LATS1LRP11GSDMBTRIM27OR2W1HLA-APSORS1C1CCHCR1HLA-CHSPA1LC6orf10HLA-DPB1METTL21B

Paper: PMC6085591
